Source: Rummagene, which extracts columns of genes from supplementary tables. Genes are given as human symbols even where the study used another organism, and not in the table's order.

Genes (2137): A1CF, AAAS, AARS1, AASS, ABCA4, ABCC4, ABHD17A, ABHD3, ABI3BP, ABL1, ABLIM1, ABR, ABTB2, ACAD9, ACAN, ACAP3, ACAT1, ACMSD, ACOT7, ACOX3, ACOXL, ACRBP, ACRV1, ACSBG1, ACSL6, ACSS2, ACSS3, ACTL6A, ACTN1, ACVR2B, ADA2, ADAM19, ADAMTS16, ADAMTS2, ADAMTS6, ADAMTS8, ADAMTSL1, ADAP1, ADARB2, ADCYAP1R1, ADD1, ADD2, ADGRB1, ADGRB3, ADGRF1, ADK, ADM, ADORA2A, AFG1L, AFG3L2, AGAP1, AGO2, AGPAT3, AGPAT4, AGTPBP1, AGTR1, AHRR, AICDA, AIFM3, AJAP1, AK5, AKAP11, AKAP12, AKAP13, ALAS1, ALDH18A1, ALDOA, ALG14, ALKAL1, ALKBH3, ALOX12, ALOX15B, ALX4, AMBRA1, AMIGO2, AMMECR1L, AMOTL1, AMPD3, AMPH, ANAPC16, ANAPC4, ANG, ANGEL1, ANGPTL6, ANK1, ANK3, ANKDD1A, ANKH, ANKK1, ANKRD31, ANKRD44, ANKRD52, ANKRD55, ANKRD6, ANKRD62, ANKS1B, ANO1, ANO10, ANO3, ANO4, ANO7, ANO9, ANTXRL, ANXA11, ANXA13, ANXA6, ANXA9, AP1B1, AP3B1, AP3B2, AP3M1, APBA2, APBB2, APCDD1, APCDD1L, APOL5, ARFGAP1, ARFGEF1, ARFGEF3, ARGFX, ARHGAP1, ARHGAP22, ARHGAP23, ARHGAP25, ARHGAP35, ARHGEF1, ARHGEF10L, ARHGEF11, ARHGEF16, ARHGEF4, ARID1A, ARID1B, ARID2, ARL1, ARL6IP1, ARL8B, ARMC7, ARMH4, ARRB1, ARSB, ARSG, ASAH1, ASAP1, ASAP2, ASCC3, ASCL5, ASF1A, ASGR1, ASTL, ASTN2, ASZ1, ATAD5, ATF1, ATL3, ATP11A, ATP11B, ATP2A1, ATP2B2, ATP2C2, ATP5F1A, ATP5PF, ATP6V0A2, ATP6V1C2, ATP8A2, ATP8B3, ATP9A, ATPAF1, ATXN1, ATXN2L, AUP1, AUTS2, AVEN, AVL9, AVPI1, AZI2, AZIN2, B3GALT4, B3GALT5, B3GAT1, B3GAT2, B3GLCT, B3GNT2, B3GNT7, B4GALNT4, B4GALT2, B4GALT3, B9D1, BACE1, BACE2, BAIAP2, BARD1, BBS2, BCAS3, BCAT1, BCL10, BCL11B, BCL9, BDKRB2, BEAN1, BFAR, BHLHE40, BHMT, BICD1, BICD2, BID, BIN1, BIRC5, BIRC6, BLCAP, BLOC1S6, BMAL1, BNIP1, BNIP3, BOC, BORCS6, BPIFA1, BRCA2, BRD4, BRD7, BRI3BP, BRINP2, BRME1, BSN, BSPRY, BSX, BTBD16, BTBD3, BTBD7, BTNL2, BUB1B, C11orf24, C12orf56, C14orf180, C18orf21, C1QTNF3, C1orf21, C1orf94, C2orf15, C2orf81, C3orf80, C6, C6orf52, C7orf57, CA1, CABCOCO1, CABYR, CACNA1A, CACNA1C, CACNA1D, CACNA1E, CACNA1G, CACNA1H, CACNA1I, CACNA2D1, CACNA2D3, CACNA2D4, CACTIN, CACYBP, CADPS, CALCA, CALCR, CALML5, CAMKMT, CAMTA1, CAPN10, CAPN11, CAPN8, CAPZB, CARD8, CARMIL1, CARMIL2, CARS1, CAST, CASZ1, CATSPER3, CATSPERG, CAVIN1, CAVIN2, CBFA2T3, CCDC127, CCDC134, CCDC158, CCDC178, CCDC50, CCDC57, CCDC6, CCDC88C, CCDC90B, CCK, CCM2, CCN4, CCNJ, CCNK, CCNY, CCSER1, CCT4, CD109, CD163, CD200, CD207, CD209, CD226, CD244, CD274, CD37, CD5, CD81, CDADC1, CDC14A, CDC14B, CDC42BPB, CDC42SE2, CDCA2, CDH18, CDH22, CDH4, CDK14, CDK17, CDK4, CDK6, CDNF, CDO1, CDON, CECR2, CELSR1, CEMIP2, CENPH, CENPP, CENPQ, CEP104, CEP126, CEP15, CEP290, CEP68, CEP85L, CEPT1, CERS4, CERS6, CFAP100, CFAP221, CFAP299, CFAP410, CFAP44, CFAP57, CFAP65, CFAP97, CHAD, CHADL, CHCHD3, CHD3, CHD4, CHD5, CHD8, CHLSN, CHMP4B, CHRNB4, CHRND, CHRNE, CHST1, CHST4, CHST5, CHTF8, CHUK, CIART, CIB4, CILP2, CIMAP1D, CIMIP1, CIMIP2C, CKAP5, CLCN3, CLCN6, CLCN7, CLDN10, CLEC12A, CLEC19A, CLEC6A, CLIC1, CLIP1, CLMP, CLSTN1, CLYBL, CMTM4, CNDP1, CNFN, CNN1, CNNM2, CNNM3, CNPY1, CNST, CNTN5, CNTNAP1, COBLL1, COL11A2, COL26A1, COL27A1, COL28A1, COL4A1, COL4A2, COL4A3, COL5A1, COL5A2, COL6A3, COL8A2, COLEC11, COLQ, COMMD6, COPS9, CORO1B, COX6C, COXFA4, CPA1, CPE, CPNE1, CPNE4, CPNE6, CPNE7, CPQ, CR1L, CRACD, CRACR2A, CRADD, CREB3L1, CREB3L2, CREG2, CRELD1, CRHR2, CRLS1, CRY1, CRY2, CRYGN, CRYL1, CRYM, CS, CSMD1, CSNK1G2, CSPG5, CSRNP2, CSRP2, CST6, CSTF3, CSTPP1, CTBP1, CTHRC1, CTNNA2, CTNNA3, CTNND1, CTSF, CUEDC2, CUTA, CX3CL1, CXCL16, CXCL2, CXCL9, CYB561, CYB5A, CYB5B, CYB5R2, CYCS, CYFIP1, CYFIP2, CYP1A1, CYP27B1, CYP2A13, CYP4F11, CYP4F22, CYS1, CYTH3, CYTIP, DAAM2, DAB1, DAGLA, DAPK2, DAPL1, DAZAP2, DBI, DBT, DCAF8, DCBLD1, DCLK3, DDB2, DDIT4, DDO, DDX19B, DDX25, DDX31, DDX56, DDX6, DDX60L, DEDD2, DENND11, DENND1B, DENND2B, DENND2D, DENND3, DENND5B, DEPDC1, DGKH, DGKI, DHX16, DHX8, DIDO1, DIP2B, DIP2C, DIPK1C, DISC1, DLG2, DLGAP2, DLGAP4, DLL4, DMAC2L, DMRT1, DMTF1, DMXL2, DNAAF10, DNAAF5, DNAH10, DNAH11, DNAH17, DNAJA4, DNAJB6, DNAJC5B, DNAL1, DNM3, DNMT1, DOCK10, DOCK9, DOK4, DOLPP1, DONSON, DPP3, DPP6, DPYS, DPYSL4, DR1, DRC5, DSG1, DST, DTD1, DUSP11, DUSP14, DUSP22, DUSP29, DUSP6, DXO, DYNC2I1, DYNLT1, DZIP1L, E2F6, EBF3, EBF4, ECH1, ECI2, ECT2L, EDARADD, EDNRA, EEF1A2, EFCC1, EFHC1, EFHD1, EFR3B, EGFLAM, EGFR, EGLN1, EHMT1, EHMT2, EIF2B3, EIF3M, EIF4E3, EIF4G3, ELAPOR1, ELAVL1, ELFN2, ELMO2, ELMOD3, ELOVL2, ELOVL5, ELP4, ELP5, EML2, EMSY, EN2, ENGASE, ENOSF1, ENPP1, ENPP3, ENSA, ENTPD1, EPB41L2, EPB41L5, EPG5, EPHA1, EPHA10, EPHB2, EPHX3, EPM2AIP1, EPS8L1, ERBB3, ERBB4, ERBIN, ERC1, ERC2, ERCC4, ERI3, ERICH1, ERVFRD-1, ESD, ESPNL, ESRRG, ESYT1, ESYT2, ETS1, ETV5, ETV6, EVI5, EXD1, EYA1, FAAP20, FABP6, FADS2, FADS6, FAH, FAIM2, FAM107B, FAM110C, FAM167A, FAM174C, FAM177A1, FAM204A, FAM53B, FAM78B, FANCD2OS, FANCM, FARSB, FAS, FASLG, FASTKD4, FAXDC2, FBLIM1, FBN2, FBRSL1, FBXL16, FBXL22, FBXL5, FBXL7, FBXO11, FBXO16, FBXO27, FBXO31, FBXO32, FBXO34, FCHSD2, FCRL5, FER, FEZ2, FEZF2, FGF14, FGF9, FHAD1, FHIP1A, FHL2, FIBCD1, FIGNL2, FKBP10, FKBP11, FKBP15, FLOT1, FLT4, FMN2, FN3KRP, FNBP1, FNBP1L, FNDC3A, FNIP2, FOS, FOSL1, FOXJ3, FOXK1, FOXK2, FOXL1, FOXN2, FOXP1, FOXP4, FOXR1, FOXRED2, FREM1, FRMD4A, FRRS1L, FSCB, FSCN1, FSD1, FST, FTH1, FTL, FTMT, FUT8, FXR2, FZD10, G3BP2, GABRB1, GABRG3, GAD1, GAL, GALC, GALK1, GALM, GALNT1, GALNT18, GALNT7, GALNT9, GALNTL6, GALR1, GAPVD1, GARRE1, GATAD2A, GBF1, GBGT1, GCN1, GCOM1, GCSH, GDAP2, GDF15, GDF9, GEMIN7, GFRA2, GGA3, GGT7, GHRH, GIGYF2, GIT2, GJA3, GJB6, GLB1L2, GLCE, GLDC, GLDN, GLE1, GLG1, GLI2, GLIS3, GLOD4, GLUL, GMDS, GNA11, GNA12, GNA14, GNA15, GNAI3, GNAL, GNAO1, GNAS, GNAT1, GNB1, GNG12, GNG4, GNG7, GNPDA1, GNS, GOLGA3, GOLGA4, GON7, GOSR2, GOT2, GP5, GPA33, GPANK1, GPC1, GPC5, GPCPD1, GPM6A, GPR148, GPR20, GPR25, GPR37, GPR37L1, GPR75-ASB3, GPRC5A, GPS2, GPSM1, GPSM3, GPX6, GRAMD2A, GRAMD2B, GRAP2, GRB14, GRID2, GRIN2A, GRIN3A, GRK6, GRM4, GRM5, GRTP1, GSG1L2, GSTM4, GSTO2, GSTP1, GTF2A1L, GTF2B, GTF3C2, GTPBP1, GTSF1, GUCY1B1, GYG1, GYS2, H2AJ, H3C12, HABP2, HADH, HAP1, HAPLN4, HAT1, HAVCR2, HBS1L, HBZ, HDAC9, HDLBP, HEG1, HELZ, HELZ2, HERPUD2, HEXD, HFM1, HGFAC, HHLA2, HIGD1C, HILPDA, HIP1R, HIRA, HIVEP1, HIVEP3, HLA-DOA, HLCS, HM13, HMCES, HMG20A, HNF4A, HNMT, HNRNPA3, HNRNPH3, HNRNPLL, HOMER3, HOMEZ, HOXA13, HOXC12, HOXC13, HPCAL1, HPD, HRH1, HSD17B2, HSF2BP, HSPA12B, HSPD1, HTR1D, HTR6, HTR7, HTRA1, HUNK, HUS1, ICAM1, ICAM2, ICE2, ICOS, IDE, IDH1, IDUA, IFFO1, IFIT5, IFRD2, IFT140, IFT81, IGF2BP1, IGF2BP2, IGF2R, IGFBP5, IGFL4, IGSF10, IGSF11, IGSF21, IHH, IKZF1, IL10RA, IL15, IL17D, IL17RD, IL17REL, IL18, IL1R2, IL20RB, IL21R, IL23R, IL24, IL3, ILKAP, IMMT, IMPA2, INO80D, INPP4A, INPP4B, INPP5A, INSL5, INSR, INTS8, IPO11, IQCK, IQSEC1, IQSEC3, IQUB, IRAG2, IRAK2, IRF2, IRF2BP1, IRS1, ISG20, ISL1, IST1, ITGA2, ITGA8, ITGAE, ITGB2, ITGBL1, ITPA, ITPR1, ITPR2, ITPR3, ITPRID1, ITPRIPL1, JPH2, JTB, KANSL1, KAT6B, KATNB1, KAZN, KCNAB2, KCNB1, KCNC2, KCND2, KCNG1, KCNH3, KCNH4, KCNH7, KCNIP1, KCNIP4, KCNK18, KCNK3, KCNK9, KCNQ1, KCTD10, KCTD4, KCTD9, KDELR2, KDM2B, KDM3A, KEAP1, KHDC1, KIAA1217, KIF13A, KIF17, KIF21B, KIF26B, KIF3A, KIF6, KIF7, KIFC1, KIR3DL2, KIRREL3, KLC4, KLHDC10, KLHDC2, KLHL29, KLHL3, KLHL30, KLK3, KLK8, KLRG1, KLRG2, KNOP1, KPTN, KRI1, KRT1, KRT7, KRT83, KRT85, KRTAP10-12, KRTAP21-3, KRTAP4-6, KRTAP5-10, KSR1, KSR2, L3MBTL1, LACTB2, LAMA2, LAMA3, LAMA5, LAMC3, LAMTOR5, LARP1, LARP4B, LARP7, LARS2, LATS2, LBP, LCLAT1, LCP1, LCP2, LDLRAD3, LEKR1, LETM2, LGALS1, LGALS7, LHFPL2, LHFPL3, LIFR, LIME1, LIMK2, LINGO1, LIX1L, LLGL2, LMF1, LMLN, LMNB2, LMO7, LPAR5, LPCAT1, LPGAT1, LPIN3, LPO, LPP, LRAT, LRCH4, LRFN1, LRFN2, LRFN3, LRIG1, LRRC1, LRRC2, LRRC20, LRRC31, LRRC43, LRRC4B, LRRC56, LRRFIP2, LSM10, LSP1, LTBP4, LTF, LTO1, LY6G6F, LY9, LY96, LYN, LYPD1, LYPLAL1, LYRM4, LYSMD1, LZTS2, MACO1, MACROD2, MAD1L1, MAD2L1BP, MADCAM1, MAEA, MAGI1, MAGI3, MAJIN, MAML2, MAML3, MAP1LC3B2, MAP2K2, MAP2K4, MAP2K5, MAP3K1, MAP4K3, MAP4K4, MAPK4, MAPK6, MAPK8IP1, MAPK8IP3, MAPRE2, MARF1, MARVELD3, MAST1, MAST3, MAT1A, MATN3, MBP, MCC, MCF2L, MCTP1, MDC1, MDN1, MEAK7, MED15, MEGF6, MEIOC, MEIOSIN, MEOX1, METAP1, METTL17, MFAP5, MFF, MFN2, MFSD6L, MGAT3, MGMT, MIA3, MICAL3, MICB, MIEN1, MIER1, MIER3, MINPP1, MKI67, MKLN1, MLLT10, MLLT3, MLLT6, MMEL1, MMP2, MMP23B, MMP28, MMP9, MNAT1, MOBP, MOCS2, MORC1, MORF4L1, MORN2, MOSPD3, MPC1, MPDU1, MPDZ, MPP3, MPPED1, MPPED2, MPST, MPV17, MPZL1, MRAP2, MRC2, MRGPRF, MRM3, MROH6, MRPL12, MRPL20, MRPL23, MRPL44, MRPL47, MRPS15, MRPS18B, MRRF, MSX1, MT3, MTARC1, MTCL3, MTFMT, MTFR1L, MTG1, MTG2, MTHFD1L, MTMR7, MTUS1, MUC13, MUC17, MUC21, MUC4, MUC6, MUC7, MUL1, MVB12B, MXD3, MXI1, MYBPC1, MYEF2, MYEOV, MYH11, MYH2, MYH9, MYL12B, MYLIP, MYLK3, MYO16, MYO1B, MYO1D, MYO1E, MYO1G, MYO7B, MYOF, MYOM2, MYT1, NAAA, NADK2, NAGLU, NALF1, NANOS2, NAT1, NAT10, NAV2, NAXD, NCALD, NCKAP5, NCKAP5L, NCOA2, NCOA3, NCOR2, NDNF, NDUFA6, NDUFS4, NDUFS6, NEIL1, NEIL2, NEK11, NEK6, NEK7, NELFA, NELFB, NELL1, NEURL1B, NEURL3, NEURL4, NEUROD2, NEUROD4, NFASC, NFATC2, NFE2L3, NFIB, NFKBID, NFXL1, NGDN, NGEF, NGLY1, NHSL1, NIPAL2, NIPBL, NKAIN3, NKG7, NKX6-2, NLK, NME2, NME6, NODAL, NOL10, NOM1, NOSIP, NPAP1, NPAS2, NPAS4, NPAT, NPHP4, NPPB, NR1D1, NR2C2, NR2E1, NR2F1, NRCAM, NRG1, NRGN, NRIP2, NRP1, NRXN3, NSG1, NSMAF, NSMCE2, NSUN2, NT5C, NTF3, NTN5, NTNG2, NTPCR, NTRK1, NTRK3, NUAK1, NUCLEOLIN, NUDT14, NUDT3, NUDT4, NUP153, NUP43, NUP93, NXN, NXPH1, NXT1, NYAP1, OBI1, ODAD2, OGDH, OGDHL, OGFOD3, OGFRL1, OLFM3, OLR1, OR2C3, OR4K17, OR51A2, OR51B2, OR51B5, OR6K6, OSBPL8, OTOS, OTULINL, OXSR1, P2RX5, P3H2, P4HA3, PA2G4, PABPC3, PABPC4, PACRG, PACS1, PACSIN1, PACSIN2, PADI4, PANK2, PAOX, PAPPA, PAQR5, PARD3, PARD3B, PARD6G, PARP1, PARP11, PARVB, PASK, PATL1, PAX4, PAX5, PAX8, PC, PCBD2, PCDH17, PCDHA6, PCDHAC2, PCDHB12, PCDHGA4, PCED1B, PCK2, PCMTD1, PCSK5, PCSK7, PDCD4, PDCD6IP, PDE10A, PDE1A, PDE2A, PDE4B, PDE4DIP, PDE8A, PDGFD, PDK1, PDLIM1, PDLIM7, PDPK1, PDZD8, PEBP1, PEDS1, PEPD, PERM1, PEX2, PEX5L, PFAS, PFDN6, PFN3, PGAM1, PGLYRP2, PHACTR3, PHF20, PHF21B, PHF7, PHLDB3, PHTF2, PI16, PID1, PIGH, PIGV, PIK3CD, PIMREG, PISD, PITPNM3, PKDREJ, PKIB, PKLR, PLAGL1, PLAT, PLBD1, PLCB1, PLCE1, PLCG1, PLCG2, PLCH2, PLD1, PLD2, PLD5, PLEC, PLEKHA7, PLEKHB1, PLEKHG4, PLEKHG5, PLEKHM3, PLK4, PLOD1, PLPP2, PLPPR5, PLXDC2, PLXNA4, PLXNB2, PLXNC1, PLXND1, PMF1, PML, PNP, PNPLA1, PNPLA6, PNPLA7, POGZ, POLE2, POLN, POLR2C, POLR2G, PON3, POU2AF3, POU2F1, POU3F2, POU4F1, POU5F1, PPARD, PPARG, PPFIA2, PPFIA3, PPFIBP2, PPIF, PPIL1, PPIL3, PPIP5K2, PPL, PPM1G, PPP1CC, PPP1R14A, PPP1R37, PPP1R3E, PPP2CA, PPP2R1A, PPP2R2C, PPP2R5C, PRAC1, PRAP1, PRDM12, PRDM16, PRDM6, PRELID2, PRELID3B, PREX1, PRKAG2, PRKCA, PRKCE, PRKCG, PRKCZ, PRKDC, PRKG1, PRKN, PROCR, PROK2, PROSER2, PRPF3, PRR15L, PRR23A, PRR35, PRRC2A, PRRT1, PRSS22, PRTG, PSD3, PSKH2, PSMA5, PSMB6, PSMD13, PSMD9, PSMF1, PSMG3, PTCD2, PTCH1, PTGER4, PTGFRN, PTK7, PTN, PTPDC1, PTPN1, PTPN2, PTPN4, PTPN9, PTPRD, PTPRE, PTPRF, PTPRH, PTPRJ, PTPRM, PTPRN2, PTPRS, PTPRU, PUM1, PURG, PXDN, PXN, PYGL, PYM1, PZP, RAB20, RAB27A, RAB32, RAB3B, RAB40B, RAB40C, RABEP1, RABGAP1, RABGAP1L, RABIF, RAD50, RAD51B, RAD9A, RADIL, RALGDS, RANBP2, RAPGEF6, RASA3, RASAL1, RASAL2, RASGRP2, RASIP1, RASL12, RASSF4, RASSF8, RBFA, RBFOX1, RBFOX3, RBM25, RBMS3, RBPMS, RC3H1, RCAN1, RCAN2, RCE1, RCN3, RD3, RDX, REEP6, RELB, RER1, RERE, RET, RETREG1, RETREG2, REV1, RFC4, RFFL, RGL2, RGMB, RGS12, RGS6, RHOC, RHOF, RHOH, RIC3, RIF1, RIMBP2, RIMS1, RIN2, RIN3, RIPK1, RIPOR1, RIPOR2, RNASE9, RNASEH2B, RNASET2, RNF103, RNF111, RNF112, RNF126, RNF138, RNF169, RNF170, RNF19B, RNF224, RNF25, RNF32, RNMT, ROR2, RP1L1, RPAP1, RPE65, RPF1, RPH3A, RPL27A, RPL38, RPRD2, RPS27A, RPS3A, RPS6KA2, RPS6KA5, RPS8, RPTOR, RRAD, RRAS2, RRBP1, RSBN1L, RTF1, RTL6, RTRAF, RTTN, RUFY1, RWDD1, RWDD2B, RYBP, SACK1D, SACM1L, SACS, SALL2, SALL3, SAMD11, SAMD13, SASS6, SAV1, SAXO6, SBK2, SBNO2, SCARA5, SCD5, SCFD1, SCLY, SCN10A, SCNM1, SCRT1, SDCCAG8, SDK1, SDK2, SEC24A, SEC31A, SEL1L3, SELENON, SEMA4A, SENP6, SEPSECS, SERTM1, SETBP1, SETD1A, SETMAR, SF3B2, SF3B5, SFMBT2, SFRP1, SGCB, SGMS2, SGPL1, SGPP2, SH2B2, SH3BP2, SH3BP4, SH3PXD2A, SH3RF3, SHANK2, SHB, SHCBP1, SHD, SHISA6, SHISAL2B, SHLD1, SHOX2, SHPK, SIDT2, SIGLEC15, SIKE1, SIM2, SIT1, SIX6, SKI, SLA, SLC12A8, SLC13A3, SLC13A4, SLC13A5, SLC16A12, SLC22A15, SLC22A3, SLC23A2, SLC24A4, SLC25A2, SLC25A21, SLC25A25, SLC25A26, SLC25A28, SLC25A40, SLC25A48, SLC26A4, SLC28A1, SLC29A2, SLC29A3, SLC2A13, SLC30A8, SLC33A1, SLC35D1, SLC35D2, SLC35E3, SLC35F1, SLC37A2, SLC38A10, SLC39A9, SLC43A1, SLC43A2, SLC44A4, SLC44A5, SLC45A4, SLC47A1, SLC4A5, SLC5A8, SLC5A9, SLC6A1, SLC6A11, SLC6A12, SLC6A19, SLC6A2, SLC6A20, SLC6A3, SLC6A6, SLC7A11, SLC7A6, SLC8A3, SLC8B1, SLC9A8, SLC9A9, SLCO3A1, SLCO4C1, SLF2, SLIT1, SLIT2, SLITRK1, SLK, SLN, SMAD4, SMAD7, SMARCA4, SMARCE1, SMG5, SMG7, SMIM12, SMIM19, SMIM29, SMIM35, SMIM43, SMPD3, SNN, SNPH, SNRPA1, SNRPN, SNTG1, SNTG2, SNX24, SNX29, SNX31, SOCS7, SOHLH1, SORBS2, SORBS3, SORCS1, SORCS2, SOST, SP1, SP100, SPATA13, SPATA17, SPATA33, SPATS2L, SPECC1, SPG11, SPINK2, SPINT1, SPIRE2, SPN, SPNS1, SPO11, SPP2, SPPL3, SPRED1, SPRTN, SPTAN1, SPTBN1, SPTBN4, SPX, SRD5A3, SRGAP3, SRMS, SRPK1, SRPK2, SRRM3, SRRM4, SRSF4, SSBP2, SSH2, ST18, ST6GALNAC4, ST8SIA3, STAG3, STARD13, STARD9, STAT1, STIM1, STK24, STK25, STK3, STK39, STK40, STMN3, STON1-GTF2A1L, STPG3, STRADB, STRIP1, STX8, STXBP6, SUCO, SULT1B1, SUMF1, SV2B, SYBU, SYDE1, SYK, SYN2, SYNDIG1, SYNDIG1L, SYNE1, SYNJ2, SYNPO2, SYT13, SYT2, TAB1, TACC1, TADA1, TAF2, TAFA3, TAFA5, TAGAP, TAPT1, TASOR2, TBC1D14, TBC1D16, TBC1D22B, TBC1D2B, TBC1D30, TBC1D9, TBCD, TBK1, TBL1XR1, TBPL2, TBR1, TBX15, TBX3, TCF7L2, TCIRG1, TCP11L2, TDRD1, TDRD12, TDRKH, TEAD1, TEC, TECPR2, TENM2, TENM4, TERT, TESMIN, TESPA1, TET3, TEX101, TEX29, TEX30, TFAP2A, TFAP2B, TFAP4, TFF2, TFPT, TFRC, TG, TGFB1, TGFBI, TGFBR2, THBS3, THEMIS, THOC5, THOC7, TIA1, TIAM2, TIGD5, TIMP4, TIPARP, TIPE3, TJP3, TLE2, TLE4, TLL1, TLR10, TLR6, TLR9, TM4SF1, TM4SF5, TM9SF4, TMC1, TMC6, TMC8, TMED4, TMED5, TMEM109, TMEM117, TMEM121B, TMEM132D, TMEM132E, TMEM168, TMEM181, TMEM217, TMEM233, TMEM243, TMEM248, TMEM250, TMEM259, TMEM260, TMEM33, TMEM38A, TMEM44, TMEM61, TMEM63A, TMEM64, TMEM68, TMEM87B, TMIGD3, TMX1, TNFAIP3, TNFAIP8, TNFRSF1A, TNFSF14, TNIK, TNIP2, TNN, TNNT2, TNR, TNS3, TNXB, TOX2, TP53BP2, TP73, TPBG, TPCN2, TPD52L1, TPGS1, TPM1, TPRX1, TRABD2A, TRAIP, TRAPPC9, TRDMT1, TRIM2, TRIM25, TRIM26, TRIM29, TRIM46, TRIM5, TRIM55, TRIM60, TRIM9, TRIML2, TRIO, TRIP12, TROAP, TRPC4, TRPM1, TRPM2, TRRAP, TSHZ2, TSKS, TSPAN14, TSPAN33, TSPAN4, TSPAN9, TSSC4, TTBK1, TTC21B, TTC39A, TTC39C, TTC7B, TTC9, TTLL1, TTYH2, TUB, TUBD1, TUBGCP2, TUBGCP4, TULP4, TUT7, TWIST1, TXLNA, TXNL4A, TYK2, TZMP1, UACA, UBAP1, UBE2D3, UBE2E2, UBE2J1, UBE3A, UBE3B, UBL3, UBR3, UBXN10, UBXN4, UCN, UCN3, UFD1, UGGT1, UGT1A1, UMOD, UNC45A, UNC5D, UQCRC2, UQCRH, URGCP, URI1, URM1, USF1, USH1C, USP10, USP2, USP24, USP36, USP49, UST, UTP4, UVRAG, UVSSA, UXS1, VAMP2, VAT1L, VAV2, VAX1, VDAC2, VGLL3, VIRMA, VIT, VPS28, VPS51, VRK1, VRTN, VSNL1, VSTM2B, VSTM2L, VTI1B, VWA3B, VWA5B1, VWA5B2, WARS1, WARS2, WASF2, WASF3, WDFY1, WDFY3, WDPCP, WDR19, WDR25, WDR26, WDR37, WDR54, WDR7, WDR70, WDR81, WDR82, WDR88, WDR89, WDR90, WFDC12, WIPI1, WIZ, WLS, WNK2, WNT10B, WRAP73, WRNIP1, WSB1, WWC1, WWOX, XKR7, XPR1, XXYLT1, YAE1, YBX2, YBX3, YWHAE, ZBTB4, ZBTB46, ZBTB7C, ZBTB9, ZC2HC1B, ZC3H13, ZC3HAV1L, ZCCHC14, ZCCHC2, ZCCHC24, ZCCHC9, ZDHHC21, ZDHHC7, ZEB2, ZFAND3, ZFAND4, ZFYVE26, ZFYVE27, ZMIZ2, ZNF20, ZNF205, ZNF239, ZNF311, ZNF333, ZNF335, ZNF337, ZNF366, ZNF385A, ZNF407, ZNF418, ZNF428, ZNF433, ZNF462, ZNF480, ZNF511, ZNF521, ZNF547, ZNF577, ZNF608, ZNF671, ZNF688, ZNF709, ZNF749, ZNF768, ZNF785, ZNF837, ZNF875, ZSCAN10, ZSWIM6, ZYG11A
Column: 13148_2023_1438_MOESM2_ESM.xlsx-Supplementary_Table_7-Unnamed_3
Caption: history based on methylation at a subset of smoking-associated CpGs [34]. This analysis identified **2**  Additional file 2: Supplementary Tables

Paper: PMC9921068 (part 2 of 2)
